Paper: PMC11118424 (part 7 of 10)
Source: Rummagene, which extracts columns of genes from supplementary tables. Genes are given as human symbols even where the study used another organism, and not in the table's order.

Column: media-1.xlsx-Up_DAPs-Set-5
Genes (560): ABCA8 ABLIM1 ACIN1 ACO1 ACVR1C ADCYAP1R1 ADD3 ADH5 ADIRF ADK AFF4 AGRN AGT AHNAK AIFM3 AIP AK1 AKAP17A AKR1B1 AKR7A2 AKR7A3 ALAD ALCAM ALDH1L1 ALDH9A1 ALOX5 AMER2 AMPD2 ANO6 ANP32A ANP32B ANXA1 ANXA2 ANXA4 ANXA5 APAF1 APBB1IP APCS APLP1 APOD APOE APP AQP4 ARHGAP23 ARL3 ARL6IP4 ARPC5 ARRB1 ASAH1 ASCC3 ASNSD1 ASS1 AVEN B2M BACE1 BAG3 BBOX1 BBS9 BCLAF1 BDH2 BLOC1S1 BLVRB BPNT1 C1QA C1QB C1QC C1orf198 C4A C4B C9orf78 CACHD1 CAMKMT CAP1 CAPG CAPN2 CAPNS1 CAPS CAPZB CARHSP1 CAST CBR3 CBX5 CCDC124 CCDC9 CD109 CD2AP CD44 CD99 CDH2 CDH20 CDKN1B CFDP1 CHERP CHGA CHMP4A CLDN10 CLIC1 CLIP1 CLNS1A CLU CMBL CNDP1 CNDP2 CNN2 CNN3 COL25A1 COMT COPB2 COPRS CORO1C COTL1 CPNE3 CPNE6 CRK CROCC CRYL1 CSK CSNK1A1 CSNK1D CSRP1 CSTB CTHRC1 CTSZ CYGB CZIB DAG1 DARS1 DBI DCPS DDAH1 DDAH2 DDX17 DDX23 DEK DFFA DGKG DHX16 DHX38 DKK3 DNAJC12 DOCK2 DPYSL3 DTNA DTNBP1 DUSP23 DYNC1I2 EDF1 EEF1A1 EIF2B4 EML3 ENO1 ENO3 ENTPD2 EPB41L2 EPHX1 EPS15 EPS8L2 ERLIN2 ESD ETF1 EXOSC6 EZR FABP5 FABP7 FAH FAM107A FBLN1 FBP1 FCGBP FERMT2 FERMT3 FGF1 FHL1 FLNB FLNC FLT1 FN3KRP FNTA FNTB FOXO1 FUBP3 GAB1 GALM GALT GAPDH GATM GCLM GFAP GJA1 GLOD4 GLUD1 GLYR1 GM2A GMPPA GMPR GNAQ GNG12 GNPDA1 GPC4 GPC5 GPD1 GPNMB GPR37 GRAMD2B GRB2 GSN GSR GSTM2 GSTP1 GTF2I GYG1 GYG2 H2AC21 H2AX H3-3A H4C1 HADHB HCLS1 HDGF HEPACAM HGF HLA-A HLA-DRA HLA-DRB1 HLA-E HMGA1 HMGB1 HMGN1 HMGN2 HMGN3 HMGN5 HNMT HNRNPA2B1 HNRNPF HNRNPH3 HNRNPM HSDL2 HSPB1 HSPB2 HSPB6 HSPB8 HTRA1 HVCN1 ICAM1 IDH1 IFI16 IGFBP5 IK ILK IQGAP1 IQGAP2 ISOC1 ISYNA1 ITGA6 ITGA7 ITGAM ITGAV ITGAX ITGB1 ITGB2 ITGB4 ITPKB ITPRID2 KCTD12 KHSRP KIAA0930 KIAA1143 KIF5B KLK6 KTN1 LAMP1 LAMP2 LCP1 LDHB LGALS3 LGI4 LIMA1 LIN7C LMNA LMNB1 LPIN1 LSM14A LSP1 LTA4H LUC7L2 LUC7L3 LZIC MAGED2 MAOB MAP4 MAP6D1 MAP7 MAPK1 MAPK3 MAPT MARCKSL1 MAT2B MAVS MDK MECP2 MEGF9 MICALL2 MORF4L2 MPST MPZ MSN MTAP MTDH MTM1 MTSS1 MYH7B MYLK NAGK NCKAP1L NDE1 NEBL NECAP2 NES NHERF1 NHLRC2 NPC2 NPEPL1 NPY NRIP2 NSFL1C NT5C NTN1 NUDT21 NUDT3 NUMA1 NUP54 NUTF2 ODR4 OPLAH OR1M1 OSTM1 PADI2 PAFAH1B3 PAICS PAK2 PAK4 PALLD PALS1 PARVA PAWR PAXX PBLD PBXIP1 PCBD1 PCIF1 PCNP PCYT1A PDLIM3 PDLIM4 PDLIM5 PDS5B PEA15 PEBP1 PECR PFN2 PGAM2 PGLS PGM1 PGM2 PGM3 PHGDH PHPT1 PI16 PLCD1 PLCD3 PLEC PLEKHA7 PLEKHO2 PLIN3 PLIN4 PLP2 PLSCR4 PLXDC2 PLXNB1 PPBP PPIA PPP1R1B PPT1 PRDX1 PRDX2 PRDX6 PRKAB2 PRKG1 PRPF38B PRRC1 PSAP PSAT1 PSMA4 PSMA5 PSMA7 PSMB1 PSMB10 PSMB6 PSMB7 PSMB8 PSMB9 PSMD10 PSMD9 PSME1 PSME2 PTAR1 PTBP1 PTER PTGDS PTGR1 PTGR2 PTMA PTRHD1 PXN QKI RAB11B RARRES2 RBBP4 RBCK1 RBKS RBM14 RBM22 RBM4 RBM4B RCC2 RELL1 RENBP RFTN2 RGCC RIGI RNF14 RNPEP RPE RPRD1B RPS27A RPS6KA2 RPS6KA5 RRAGC RSU1 RUVBL1 RUVBL2 S100A1 S100A10 S100A11 S100A16 S100A6 S100B SAMHD1 SCIN SCRIB SCRN1 SCRN3 SDC2 SDC4 SEC14L2 SELENBP1 SEMA4C SEPTIN10 SERBP1 SERF2 SERPINB1 SF1 SF3B2 SFRP1 SH3BGRL SHMT1 SLC12A4 SLC6A9 SLIT2 SMAD2 SMAD4 SMAD9 SMARCC2 SMARCD2 SMARCD3 SMC1A SMC3 SMN1 SMOC1 SMU1 SMYD5 SNAP23 SNRPF SNTA1 SNTB1 SNX15 SNX2 SOD1 SOD3 SORBS3 SORD SPARC SPECC1L SPEN SPOCK2 SPON1 SPP1 SQSTM1 SRP9 SRRT STIP1 STK10 SUCLG2 SWAP70 SYNM SYT5 SYTL4 TAC3 TAX1BP3 TBCA TBCB TCEAL7 TDRD7 THTPA THYN1 TIMP2 TJAP1 TJP1 TJP2 TKT TLN1 TMA7 TMEM47 TMEM74B TMOD3 TMPO TMX1 TNS1 TNS3 TPD52L1 TPD52L2 TPM3 TPP1 TPPP3 TRIM56 TRIP6 TRIR TSPO TTC21B TXNRD1 TYROBP UBE2I UBTF UFC1 UFD1 UGP2 UNC93B1 UTRN VASP VAT1 VAT1L VCAN VIM WAC WASF2 WFS1 YBX1 YJU2 ZFR ZNF787

Column: media-1.xlsx-Up_DAPs-Set-6
Genes (1431): AAMP ABCC4 ABCF1 ABI1 ABI3 ABLIM1 ABTB3 ACADL ACAT1 ACOT1 ACOT2 ACSF2 ACSL1 ACSM5 ACSS3 ACTL6A ACTR2 ACTR3 ACTR6 ACVR2A ADAM17 ADCY8 ADCYAP1R1 ADD3 ADH5 ADHFE1 ADIRF ADNP ADPGK ADRA1A ADSL AEBP1 AFF4 AFG2A AGFG2 AGO1 AGRN AHCTF1 AHCYL2 AHNAK AIDA AIFM3 AIP AK1 AKAP7 AKAP8L AKR1B1 AKR7A2 AKR7A3 ALAD ALCAM ALDH16A1 ALDH1L1 ALDH1L2 ALDH3A2 ALDH9A1 ALG13 ALG5 ALKBH5 ALOX5 AMD1 AMER2 AMPD2 ANKFY1 ANKRD40 ANKRD45 ANKRD54 ANKS1A ANKS6 ANO6 ANP32B ANXA1 ANXA2 ANXA4 ANXA5 AP4E1 AP5S1 APAF1 APBB1IP APBB2 APCS APLNR APOBR APOE APP APPL1 APPL2 AQP4 ARAP1 ARFGAP3 ARHGAP1 ARHGAP17 ARHGAP18 ARHGAP23 ARHGAP6 ARHGEF1 ARHGEF10 ARHGEF12 ARHGEF17 ARHGEF26 ARHGEF4 ARHGEF40 ARHGEF6 ARL1 ARL14EP ARL3 ARL6IP4 ARPC1B ARPC5 ARRB1 ARRB2 ARVCF ASAP3 ASPH ATE1 ATF2 ATG3 ATG9A ATL3 ATP11A ATP8A1 ATPAF2 AXIN1 AXL B4GAT1 BACE1 BAG3 BANF1 BBLN BBOX1 BBS2 BBS5 BBS7 BBS9 BBX BCAR3 BCL2 BCO2 BDH2 BLOC1S3 BLOC1S4 BLOC1S5 BLTP1 BLVRA BLVRB BMERB1 BMP2K BMPR1B BMPR2 BPNT1 BPTF BRCC3 BRD2 BRD3 BRD7 BTD BTN3A2 BUD31 C1QA C1QB C1QC C1QL1 C1QTNF5 C1orf122 C1orf198 C1orf35 C2orf72 C4A C4B C6orf47 CA8 CACHD1 CACNA1B CALB2 CALHM2 CAMK2G CAMKV CAP1 CAPG CAPN2 CAPN7 CAPNS1 CAPS CAPZB CASK CBFB CBR3 CBX1 CC2D1A CCDC117 CCDC28A CCDC3 CCDC8 CCDC85B CCDC93 CCDC9B CCN2 CCSAP CD109 CD151 CD180 CD2AP CD34 CD44 CD46 CD58 CD99 CDC42EP4 CDC50A CDC73 CDH2 CDH20 CDH4 CDK11B CDK2 CDK5RAP3 CDK7 CDKN2C CENPV CEP162 CEP250 CERS1 CETN2 CFAP418 CFAP52 CFDP1 CGGBP1 CGNL1 CHAMP1 CHDH CHGA CHPT1 CHRD CHRDL1 CHRM3 CHST1 CHURC1 CIAO1 CLASRP CLCC1 CLCN2 CLCN6 CLDN10 CLIC1 CLOCK CLU CMBL CMTM3 CMTM4 CNDP2 CNN3 CNPY4 CNTNAP3 CNTNAP3B COBL COL25A1 COL4A1 COL4A2 COL6A2 COLGALT2 COMMD3 COMMD3-BMI1 COMMD6 COMMD8 COMMD9 COMT COPRS COPS7B COTL1 CPE CPNE3 CPNE6 CPT1B CRB2 CRHBP CRK CRKL CRLF3 CROCC CRYL1 CRYZL1 CSAD CSK CSNK1A1 CSNK1D CSNK1E CSRP1 CSTB CTHRC1 CTNNAL1 CTNNB1 CTNND2 CTPS2 CTR9 CTSF CUEDC1 CWF19L2 CXCL14 CXCL16 CXorf38 CYFIP1 CYGB CYP20A1 CYP2S1 CYP2U1 CYP4F11 CYP4F12 CZIB DAAM1 DAG1 DARS1 DBI DCAF10 DCK DCLK2 DCP2 DCPS DCTD DDAH1 DDAH2 DDR1 DDRGK1 DEK DENND2D DENND4A DENND5B DERA DFFA DGKG DHRS3 DHRS7 DHX15 DHX9 DIDO1 DIPK2A DISP2 DIXDC1 DKK3 DLG5 DMD DNAAF2 DNAJC12 DNAJC8 DNAJC9 DNPH1 DOCK2 DOCK6 DOK1 DPCD DPYD DPYSL3 DR1 DRAP1 DST DSTYK DTNA DTNB DTYMK DXO DYM DYNC1I2 DYNC2H1 ECHDC1 ECHDC2 ECHDC3 EEF1A1 EEF2K EEFSEC EEPD1 EFEMP1 EFNB1 EFR3A EGLN1 EHD1 EHD4 EHHADH EIF2B3 EIF3B EIF5 ELK1 ELMO2 ELOF1 EMID1 EMILIN1 EMILIN2 EML3 ENO1 ENTPD2 EPB41 EPB41L2 EPB41L5 EPS15 EPS8 EPS8L2 ERBB4 ERC1 ERCC3 ERLIN2 ESD ETF1 EXD2 EXOSC6 EZR F3 FABP5 FABP7 FAH FAM107A FAM114A1 FAM114A2 FAM117B FAM120C FAM13A FAM167A FAM76A FARP1 FARP2 FAXC FBL FBP1 FBXL7 FBXO11 FBXO17 FBXO2 FBXO21 FBXO44 FCHO2 FCSK FER FERMT2 FERMT3 FEZ2 FGD3 FGD4 FGF2 FGGY FGL2 FHL1 FLNA FLNC FLT1 FN3KRP FOLR2 FOXG1 FOXO1 FRMD5 FRZB FYCO1 FZD7 G3BP1 G6PD GAB1 GABPA GABPB1 GABRA3 GALK1 GALNT16 GALT GATM GCLC GCLM GDF10 GDF11 GDPD2 GEMIN5 GFAP GFRA1 GGPS1 GID4 GID8 GJA1 GLO1 GLOD4 GLUD1 GLYR1 GMPPA GMPPB GMPR GMPR2 GNA11 GNA12 GNA13 GNAQ GNB4 GNG12 GNPDA1 GOLPH3L GPATCH11 GPATCH2 GPC4 GPC5 GPI GPN1 GPN2 GPNMB GPR37L1 GPRC5B GPRC5C GPX1 GRAMD1A GRAMD2B GRB2 GREM2 GRHPR GRIK1 GRM4 GSN GSPT1 GSTM2 GSTM3 GSTP1 GTF2I GTF3C5 GTF3C6 GTPBP2 GUCY1A1 GYG1 GYG2 H2AC21 H2AX HAAO HACL2 HARS2 HBD HCFC2 HDAC1 HDAC4 HDGF HEATR5A HEBP2 HEPACAM HEXD HEXIM1 HGF HHATL HINT3 HIP1R HIVEP2 HLA-A HLA-DPA1 HLA-DRB1 HMBOX1 HMGCL HMGN1 HMGN2 HMGN3 HMGN5 HNMT HNRNPA2B1 HNRNPF HNRNPH1 HNRNPH3 HNRNPM HNRNPUL1 HOGA1 HS6ST1 HSDL2 HSPB1 HSPB2 HSPB6 HSPB8 HTATSF1 HTRA1 HVCN1 HYCC1 ICAM1 IDH1 IDNK IFI30 IFNGR1 IFT140 IFT27 IGF1R IGFBP5 IGSF11 IKBKB IL16 IL6ST ILK ILKAP ING1 INPP1 INPP4B INPPL1 INTS7 INTU INVS IP6K2 IPO9 IQGAP2 IRAG1 IRF3 ISOC1 ISYNA1 ITGA3 ITGA6 ITGA7 ITGAL ITGAV ITGAX ITGB1 ITGB2 ITGB4 ITGB5 ITGB8 ITPKB ITPR2 ITPRID2 JAK1 JAK2 KANK1 KANK2 KAT6A KBTBD6 KCNC4 KCNN3 KCTD15 KCTD17 KCTD7 KCTD9 KDM3B KDSR KHDC4 KIAA0930 KIAA1217 KIAA1671 KIF13A KIF13B KIF1C KIF5B KIF7 KLC4 KLHL11 KLHL29 KLK6 KPNA4 KPNA5 KPNA6 KPNB1 KSR1 KXD1 LAGE3 LAMA1 LAMC3 LAMTOR2 LAMTOR3 LAMTOR4 LANCL3 LBR LCMT1 LCP1 LDAF1 LDHB LGALS3 LGI4 LHPP LIFR LIMA1 LIMS1 LIN7C LLGL1 LMNA LMNB1 LMNB2 LPCAT2 LPIN1 LPP LRATD2 LRBA LRIG1 LRP1 LRP11 LRRN3 LSM7 LSM8 LSP1 LTA4H LUC7L LUC7L2 LUC7L3 LYN LZIC MACF1 MACROD1 MACROH2A1 MACROH2A2 MAEA MAN2A2 MAOB MAP2K6 MAP3K2 MAP3K20 MAP3K5 MAP3K6 MAP3K7 MAP4 MAPK1 MAPK14 MAPK3 MAPK4 MAPK8IP1 MAPKAPK2 MAPKAPK3 MAPT MARCKS MARCKSL1 MATN2 MAVS MB21D2 MCC MCF2L2 MDK MED14 MEF2C MEGF10 MEGF9 MEMO1 METAP1 METAP1D METAP2 METTL14 METTL3 MGST1 MGST2 MICALL2 MID2 MINDY3 MIS12 MLC1 MNAT1 MOB3A MOB3B MOB3C MOCS3 MORC2 MPDZ MPI MRI1 MRTFB MSI1 MSN MSRB3 MT1E MT1F MTAP MTHFSD MTM1 MTRFR MTSS1 MTSS2 MTTP MTURN MYD88 MYH7B MYL3 MYLK NACC2 NADK2 NAGK NAP1L1 NAP1L3 NAP1L4 NBN NBR1 NCAM2 NCBP1 NCBP2 NCDN NCF4 NCKAP1L NCOA6 NDRG4 NEBL NECAP2 NEDD1 NEK6 NEK7 NEK9 NELFB NES NF2 NFAT5 NFATC1 NFIA NFIB NFKB1 NFKBIA NFYB NGB NHEJ1 NHERF1 NHLRC2 NHSL1 NIBAN2 NMD3 NME7 NOG NOL3 NOL7 NOTCH2 NPC2 NPEPPS NPL NPLOC4 NPM1 NPY NR2C2 NR2C2AP NR2F1 NR2F2 NRDE2 NRG2 NRIP2 NSFL1C NT5C NT5C1A NT5C2 NTHL1 NTN1 NUBP1 NUDCD2 NUMA1 NUP107 NUP133 NUP205 NUP37 NUP43 NUP62 NUP85 NUP88 NUTF2 NXF1 NXN NXPH1 NXPH2 NXT1 NXT2 OBSL1 OCRL ODR4 OGFRL1 OLFML3 OPHN1 OPLAH OPRK1 OSBPL11 OSBPL9 OTULIN P2RX4 PABPN1 PACSIN2 PADI2 PAFAH1B3 PAICS PAIP2B PAK4 PALLD PALM3 PALS1 PAPOLA PAQR8 PARD3 PARD3B PARVA PARVB PARVG PAWR PAXBP1 PAXX PBLD PBXIP1 PCBD1 PCDHGC3 PCNA PCSK2 PDCD4 PDE4DIP PDGFB PDGFD PDGFRA PDK4 PDLIM3 PDLIM4 PDLIM5 PDS5A PDS5B PDXK PDYN PDZD11 PDZRN3 PEA15 PELI2 PENK PEX10 PEX2 PFN2 PGAM2 PGGT1B PGLS PGM1 PGM2 PGM3 PHACTR4 PHF2 PHGDH PHIP PHKA1 PHKA2 PHKB PHKG1 PHPT1 PHYHD1 PIGH PIGQ PIK3CB PIRT PITPNC1 PKN2 PLCB3 PLCD1 PLCD3 PLCXD2 PLD2 PLEC PLEKHA7 PLEKHF2 PLEKHO1 PLEKHO2 PLIN3 PLIN4 PLP2 PLSCR1 PLSCR4 PLXDC2 PLXNB1 PLXNB2 PMVK PNMA8A PNN PNPO POGLUT3 POLE3 POLR2G POLR2I POU3F3 PPCS PPDPF PPFIA1 PPHLN1 PPIA PPIL2 PPIL3 PPIL4 PPM1K PPP1R18 PPP1R1A PPP1R3D PPP6R3 PPWD1 PRAM1 PRDX1 PRDX6 PREX1 PRKAB2 PRKACB PRKAR1A PRKCA PRKCI PRKD1 PRKG1 PRMT2 PRP4K PRPF38B PRR12 PRRC1 PRRG3 PRTFDC1 PSAP PSAT1 PSD2 PSMA6 PSMB9 PSMC4 PSMD10 PSMD5 PSMD9 PSTPIP1 PTAR1 PTBP1 PTER PTGR1 PTGR2 PTN PTP4A2 PTPN12 PTPN13 PTPRA PTPRZ1 PTRHD1 PTTG1IP PWP1 PXDC1 PXN PYGB QKI QPRT QTRT1 R3HDM1 RAB11B RAB13 RAB21 RAB22A RAB23 RAB26 RAB27A RAB27B RAB28 RAB29 RAB31 RAB34 RAB6B RAB9A RAD21 RAD50 RAE1 RALGAPA1 RALGAPA2 RALGAPB RAN RANBP3 RANBP9 RAPGEFL1 RARRES2 RASA3 RASA4 RASA4B RASSF8 RAVER2 RBBP7 RBCK1 RBKS RBM4B RBP1 RBPJ RCBTB2 RCC1 RCC2 RCHY1 RCOR1 REEP3 RELL1 RENBP RERG REXO4 RFC1 RFC4 RFC5 RFESD RFTN2 RFX1 RGCC RGL1 RGN RGS14 RHBDF1 RHOC RHOT1 RICTOR RIGI RILPL1 RIMOC1 RIN1 RIN2 RIPK1 RLBP1 RMND5A RND2 RNF11 RNF114 RNF126 RNF14 RNF166 RNH1 RNPEP RNPS1 ROCK1 RPA1 RPE RPS6KA2 RPS6KA5 RRAGA RRAGB RRAGC RRP1 RSAD1 RSRC1 RSU1 RUFY1 RUNDC3B RUVBL1 RUVBL2 RXRA S100A1 S100A10 S100A11 S100A16 S100A4 S100A6 S100B S1PR1 SAFB2 SAMD4A SAMHD1 SAP30L SASH3 SAT2 SBF2 SCG3 SCG5 SCGN SCIN SCRIB SCRN1 SCRN3 SDC2 SDC3 SDC4 SEC14L2 SEH1L SELENBP1 SEMA4A SERF2 SERGEF SERINC1 SERPINB8 SESN1 SETDB1 SETMAR SFN SFRP1 SFT2D2 SGSM2 SH3PXD2B SHARPIN SHMT1 SIRT1 SLC12A4 SLC15A2 SLC1A3 SLC1A4 SLC1A7 SLC20A2 SLC22A5 SLC23A2 SLC25A18 SLC27A1 SLC2A13 SLC38A3 SLC39A12 SLC43A3 SLC45A4 SLC5A3 SLC6A11 SLC7A11 SLC7A14 SLC7A2 SLC7A3 SLC7A4 SLC7A6OS SLC9A9 SLCO3A1 SLIT2 SLIT3 SMAD1 SMAD2 SMAD4 SMAD5 SMAD9 SMARCA1 SMARCE1 SMC1A SMC2 SMC3 SMC6 SMG1 SMG6 SMG8 SMOC1 SMS SMU1 SMYD5 SNAP23 SNAPIN SNN SNRNP40 SNRPB SNRPD2 SNRPD3 SNTA1 SNTB1 SNTB2 SNX2 SNX5 SOD3 SORBS3 SORD SOS2 SOWAHC SOX13 SOX6 SOX9 SPARC SPEN SPOCK2 SPOCK3 SPON1 SPP1 SPR SQSTM1 SRGAP1 SRI SRP9 SRR SRRT SSBP2 SSH3 SSPN STAB1 STAG1 STAG2 STARD10 STARD7 STAT3 STEAP3 STEEP1 STIM2 STK10 STK3 STK33 STON2 STUB1 STX16 STX4 STXBP3 SUCLG2 SUFU SUGT1 SWAP70 SYK SYNE2 SYNM SYNPR SYT5 SYT6 SYTL4 SZT2 TAB2 TAC3 TACC1 TADA3 TAF12 TAF15 TASOR TAX1BP3 TBC1D1 TBC1D14 TBC1D2B TBCB TBL1X TBL1XR1 TDRD7 TDRP TELO2 TGFBI TGFBR3 THOC1 THOC2 THOC5 THOC6 THSD7A THTPA TIAM2 TIMP2 TJAP1 TJP1 TJP2 TLN1 TMEFF2 TMEM120A TMEM175 TMEM231 TMEM245 TMEM47 TMEM74B TMOD3 TMPRSS5 TMT1A TMT1B TMX1 TNC TNPO1 TNS1 TNS3 TP53BP2 TPD52L1 TPM1 TPM3 TPP1 TPPP3 TPRG1L TRA2A TRAM1 TRIL TRIM25 TRIM33 TRIM4 TRIM47 TRIM56 TRIOBP TRIP10 TRIP6 TRPM3 TRPM4 TRRAP TSR3 TSTD2 TTC28 TTC8 TWF1 TXNRD1 TYK2 TYW3 TYW5 UBA1 UBA3 UBA6 UBE2I UBL5 UBR1 UBR7 UBTD1 UEVLD UFC1 UFL1 UGP2 UHRF2 UIMC1 UNC119B UNC13B UNC5B UNC93B1 UNKL UPF1 UPF2 UPF3B URB2 USP22 USP24 USP30 USP47 USP8 UTP23 UTRN VAMP3 VAMP5 VASN VASP VAT1 VAT1L VAV1 VAV2 VCAN VCL VCP VEZF1 VEZT VIM VMA12 VPS16 VPS26B VPS26C VPS35 VPS35L VPS39 VPS41 VPS45 VPS72 VSIR VWA5A WASF2 WDR1 WDR19 WDR26 WDR45B WDR46 WDR6 WDR82 WDSUB1 WFS1 WLS WNT2B WWC3 XIAP XPO1 XPOT XRCC5 XYLT1 YAP1 YEATS2 YES1 YJU2 YPEL5 ZBTB20 ZBTB3 ZBTB33 ZC3H18 ZC3H7A ZC3HAV1 ZC3HC1 ZFP91 ZFPL1 ZFYVE21 ZHX3 ZMYND11 ZNF148 ZNF185 ZNF326 ZNF511 ZNF768 ZNF771 ZNHIT3

Column: media-1.xlsx-Up_DAPs-Set-7
Genes (1052): AAMP ABCA3 ABCB9 ABCC4 ABCC5 ABCD4 ABHD14B ABI3 ABLIM3 ACAN ACBD5 ACSL1 ACSS2 ADD1 ADGRG1 AFF4 AFG2A AHCTF1 AHNAK AHSA1 AIP AK1 AK2 AKAP1 AKAP19 AKAP8 AKAP9 ALG11 ALOX5AP AMD1 AMER2 AMPD2 AMT ANKLE2 ANKRD17 ANKRD29 ANKRD44 ANO6 ANP32B ANXA5 AP3B1 AP5Z1 APCS API5 APOF APOL1 APRT APTX AQR ARAP1 ARFGAP3 ARHGAP17 ARHGAP27 ARHGEF10 ARHGEF12 ARHGEF17 ARHGEF40 ARID1B ARK2N ARL6 ARL6IP4 ARMCX1 ASB1 ASCC3 ASH2L ATG4C ATG9A ATP11A ATP11B ATP7A ATP8A1 ATXN7L3B B2M B4GAT1 BACE1 BAG3 BBS1 BBS2 BBS4 BCAR3 BCAS1 BCCIP BCLAF1 BICD2 BLOC1S1 BLOC1S4 BLTP1 BLVRB BMP2K BOLA2 BORCS6 BORCS8 BRD4 BRIX1 C15orf40 C1R C1S C1orf122 C2CD2 C4A C4B C6 C6orf47 C7orf25 C8A CA13 CA3 CA8 CAB39 CACNA1B CALD1 CAPN2 CAPZB CARHSP1 CBFB CBX5 CBX7 CC2D1A CC2D1B CCAR1 CCDC9 CCDC93 CCP110 CCPG1 CCS CCZ1 CD109 CD180 CD276 CD2AP CD34 CD44 CDC23 CDC27 CDC42EP1 CDC42EP2 CDC73 CDH19 CDH20 CDK11B CDK12 CDK18 CDK9 CDKN2A CDKN2AIP CDR2L CEMIP2 CEPT1 CFD CFDP1 CFHR2 CGGBP1 CGNL1 CHAMP1 CHD4 CHD8 CHGA CHI3L1 CHMP2B CHPF2 CHPT1 CHRM3 CIAO3 CIB1 CLCN3 CLCN7 CLDN10 CLDN11 CLK1 CLMN CLNS1A CLU CNNM3 CNOT2 CNP CNST COLGALT1 COMMD3-BMI1 COPRS COPZ1 CPE CPM CPSF3 CPSF6 CPSF7 CPVL CRKL CRTAC1 CRTC1 CRTC2 CRYAB CSK CSNK1E CSRP1 CSRP2 CTNNA3 CTPS1 CTPS2 CTSG CTSL CTSS CTSZ CUTC CWC27 CYB5A CYGB CYTH1 DAAM1 DAAM2 DAB2 DAPK1 DAPK3 DARS1 DCAF6 DCP2 DCUN1D5 DDHD2 DDR2 DDRGK1 DDX21 DDX23 DDX24 DDX27 DDX3X DDX46 DDX47 DDX50 DECR2 DEK DENND4A DENND5A DERA DGKG DHRS3 DHTKD1 DHX15 DHX38 DHX9 DIDO1 DIXDC1 DKC1 DKK3 DMAP1 DNAAF5 DNAJB2 DNAJC12 DNAJC8 DNPEP DNTTIP1 DNTTIP2 DOCK1 DOCK10 DOCK5 DPCD DPH6 DRG1 DRG2 DTNA DTX3L DTYMK DUSP23 DUSP26 ECE1 EDF1 EEFSEC EFHD1 EFR3A EIF2B2 EIF2B3 EIF2B5 EIF2D EIF4A1 EIF4G2 ELK1 EMILIN1 EML1 ENGASE ENOX1 ENTPD2 EPB41 EPB41L2 EPS15 EPS8 ERC1 ERCC1 ERICH5 ERMN ESAM ESS2 ETFB EXOSC10 EXOSC6 EXOSC7 F2 FAM107A FAM107B FAM114A1 FAM114A2 FAM117B FAM124A FAM50A FAM50B FAM8A1 FBL FBLN1 FBP2 FCGR1A FERMT2 FERMT3 FEZ1 FGA FGD4 FGG FHOD3 FIG4 FIP1L1 FKBP5 FKRP FLNB FLT1 FMNL1 FMNL2 FOCAD FOLH1 FRA10AC1 FRMD8 FUBP3 FYTTD1 GABARAP GABARAPL1 GALNT1 GALNT16 GBP1 GCLM GCN1 GDA GEMIN5 GFAP GGACT GGH GGPS1 GIPC1 GLIPR2 GLRX3 GNA11 GNA12 GNA13 GNG8 GNL3 GNPNAT1 GOLGA4 GOLIM4 GPAM GPAT3 GPC4 GPC5 GPR155 GPR37 GPRC5B GRAMD2B GRIK4 GRIP2 GSPT1 GSR GTF2B GTF2F2 GTF2I GUCY1A1 GYG2 HAPLN1 HBS1L HDAC4 HDGF HEBP2 HECTD3 HEG1 HEPACAM HEXD HHAT HIF1AN HIP1R HIVEP2 HLA-E HMGCLL1 HMGN5 HNRNPA2B1 HNRNPC HNRNPF HNRNPH3 HNRNPK HNRNPM HNRNPU HS1BP3 HSPA1L HSPB1 HSPB6 HSPB8 HTATSF1 HTR1A HTR1B HTRA1 HYCC1 IDUA IFI16 IFNGR1 IFT74 IFT81 IGFBP5 IGSF11 IL18 IMPDH2 INPPL1 INSR INTS12 INTS14 INTS7 IPO8 IRAG1 ITGA2B ITGAL ITGAX ITIH4 ITPKB ITPR2 IWS1 JAK2 JAM3 JMJD6 JUP KANK3 KCNAB2 KCNC2 KCNC3 KCNC4 KCNK4 KCTD17 KCTD7 KCTD8 KCTD9 KDELR1 KDM8 KIAA0930 KIDINS220 KIF13A KIF13B KIF1C KIFC3 KLC4 KPNA5 KPNA6 LACTB2 LAGE3 LAMTOR1 LANCL3 LAP3 LARP4 LARP7 LBP LBR LEMD2 LEO1 LGALS3BP LGI4 LIMA1 LIN7C LIPE LLGL1 LMBRD2 LMOD1 LONP2 LPCAT2 LPCAT3 LPIN1 LRATD2 LRBA LRG1 LRRC1 LRRC8C LSG1 LSM2 LSP1 LTA4H LUC7L LUC7L3 LXN LZIC MACIR MAN1B1 MAN2A2 MANBA MAP2K6 MAP3K5 MAP4 MAP4K5 MAP6D1 MAP7 MAPK4 MAPKAP1 MAPKAPK2 MAST1 MAST4 MAU2 MBNL1 MDK MDN1 MED1 METAP2 METTL3 MFAP1 MFN1 MGARP MICAL3 MICALL1 MID1IP1 MIEN1 MINDY1 MINPP1 MIPEP MMRN2 MOB1A MOB3A MOG MORC3 MORF4L1 MPDZ MPP3 MRTFB MTCL2 MTHFD2L MTM1 MTMR12 MTSS1 MYCBP MYH14 MYH7B MYL6B MYO10 MYO1D MYO1E MYO1F MYORG NAE1 NARS2 NBN NCDN NDE1 NEFH NEFL NEFM NEK7 NES NEXN NF2 NFIC NFIX NFKB1 NFXL1 NGLY1 NIFK NIPBL NMNAT1 NOP56 NOP58 NOPCHAP1 NOSIP NOTCH1 NPM3 NR2C2 NRIP2 NSFL1C NT5C1A NT5DC2 NTN1 NUB1 NUBP2 NUDC NUDCD2 NUDT8 NUMA1 NUP133 NUP155 NUP160 NUP210 NUP214 NUP37 NUP62 NUP88 NUP98 OCLN OMA1 OPRK1 OR1M1 ORC4 OSBPL5 OSBPL9 OTUD6B OTUD7B OTULIN PAF1 PAFAH1B3 PAK2 PAK4 PALLD PALM3 PALS1 PAPSS2 PARD3 PARD6B PARK7 PARP1 PARP14 PARVA PAXBP1 PBXIP1 PCID2 PCIF1 PCNP PCNT PCSK1N PCYT1A PDCD4 PDCL3 PDE4DIP PDE8A PDLIM4 PDLIM5 PDS5A PDS5B PDZD11 PDZRN3 PEAK1 PECR PEG10 PELO PENK PEPD PES1 PF4 PGAP4 PGD PGK2 PGLS PHF10 PHF5A PHF6 PHIP PHKA1 PHKA2 PHLDB1 PHLPP1 PIEZO1 PIK3C2B PIK3R1 PIK3R2 PIKFYVE PIP4K2A PKN2 PLA2G4A PLA2G4C PLCB2 PLD1 PLEC PLEK PLEKHA5 PLEKHA7 PLEKHG1 PLIN4 PLIN5 PLLP PLOD2 PLP1 PLTP PLXNB1 PLXNB3 PNN POGLUT3 POLD1 POLDIP3 POLE3 POLR2G POLR2I POLR2K PPBP PPFIA1 PPFIBP2 PPIL4 PPM1L PPP1R18 PPP1R3D PPP1R8 PPP4R2 PPP6R3 PPWD1 PQBP1 PRAM1 PRCC PRCP PRDX5 PRKAB2 PRKAG2 PRKCB PRKG1 PRMT3 PRP4K PRPF31 PRPF38B PRPF39 PRPF4 PRRC2C PRTN3 PSAP PSD2 PSMA7 PSMC4 PTAR1 PTBP1 PTBP2 PTGDR2 PTGDS PTGS1 PTMA PTP4A2 PTPN2 PTPN6 PTRHD1 PUDP PWP1 PYROXD2 QKI QSOX1 R3HDM1 RAB26 RAB27A RAB28 RAB29 RAB39A RABEP2 RAD21 RAD9A RAI14 RALGAPB RALY RANBP2 RANBP3 RASA4 RASSF2 RAVER1 RBBP7 RBM15 RBM19 RBM22 RBM26 RBM39 RBM4B RCOR3 RELL1 RFC4 RFTN2 RGCC RHBDF1 RHBDL2 RHOG RIC3 RIDA RILPL1 RIOX2 RIPOR2 RIT1 RMDN3 RNASEH2B RNASET2 RNF114 RNF13 RNF130 RNF14 RNF20 RNF213 RNF34 RNF40 ROCK1 RORB RP2 RPAP3 RPE RPP30 RPRD2 RPS20 RPS28 RPS6KA1 RPS6KA5 RRP1 RSF1 RSL1D1 RSRC1 RSU1 RTF1 RTF2 RUFY1 RUVBL1 RUVBL2 RWDD1 RWDD2A S100A12 S100A4 S100A6 S1PR5 SACS SAFB2 SAMHD1 SANBR SAP130 SAR1B SART1 SASH3 SCAMP3 SCD5 SCG5 SCN4B SCPEP1 SCRIB SDC2 SDC4 SDCCAG8 SEC14L1 SEC61A1 SECISBP2L SEMA4C SEMA4F SEMA4G SERINC1 SERPINA3 SERPINA7 SERPINB1 SERPINC1 SERPINF2 SERPING1 SESN1 SETMAR SFRP1 SFT2D2 SGCD SH3BGRL SH3PXD2B SHMT1 SIN3B SIRT2 SLAIN2 SLC12A7 SLC16A2 SLC17A8 SLC18B1 SLC1A5 SLC20A2 SLC25A18 SLC25A29 SLC29A2 SLC38A2 SLC38A3 SLC44A1 SLC4A1AP SLC4A3 SLC5A3 SLC6A11 SLC6A15 SLC6A9 SLC75A1 SLC7A1 SLC7A2 SLC7A6OS SLCO3A1 SLIT1 SLIT2 SLIT3 SLTM SMAD1 SMAD4 SMAD5 SMARCC2 SMARCE1 SMC1A SMC2 SMC3 SMCHD1 SMG9 SMOC1 SMPD1 SNAPIN SNRPG SNX12 SNX15 SNX18 SON SORBS3 SP100 SPA17 SPAST SPECC1L SPG21 SPIRE1 SPOCK3 SPON1 SPP1 SPR SRGAP1 SRRT SRSF4 SRSF9 STAG1 STAG2 STAMBP STARD7 STAU1 STK10 STK38 STX18 STX3 STX4 SUCLG2 SUGT1 SUN1 SUPT5H SUPT6H SVIL SYMPK SYNE2 SYNJ2 SYTL4 TAF7 TANC1 TANGO6 TBC1D4 TBCA TCEAL1 TCEAL2 TCEAL4 TCERG1 TCF20 TCF25 TERF2 TERF2IP TGFBR3 TGOLN2 THADA THAP4 THBS1 THOC2 THOC3 THRAP3 THSD7A THTPA TIAM2 TIMP2 TJAP1 TJP1 TJP2 TMA7 TMBIM1 TMCC1 TMCC3 TMEM178A TMEM184C TMEM245 TMEM263 TMEM47 TMEM63C TMPO TMUB1 TNK2 TNKS TNKS2 TNRC6B TNS1 TNS2 TOMM34 TOR1AIP2 TOR1B TOR3A TP53BP1 TP53BP2 TP53I3 TP53RK TPD52L1 TPD52L2 TPM1 TPM2 TPR TPRN TRAF3 TRAFD1 TRIM21 TRIM28 TRIP10 TRIP11 TRPM3 TSC22D4 TSLIG3C TSPAN1 TSPYL1 TTC39A TTC4 TTYH2 TXLNA TYW5 UBE2H UBR7 UBTD1 UGP2 UPF2 UPF3B USP24 USP54 USP8 UTP3 UTRN VAMP7 VASP VAV1 VIP VIPAS39 VMA12 VPS41 VPS4A VSTM2A WASHC3 WDR20 WDR46 WDR5 WDR59 WDR82 WIPI2 WLS WNK1 WRNIP1 WTAP WWC3 XKR7 XPC XYLB YBX1 YPEL5 ZC3H11A ZC3H14 ZC3H18 ZDHHC14 ZDHHC20 ZEB2 ZFYVE26 ZMIZ1 ZNF207 ZNF638 ZNF687 ZNF704

Column: media-1.xlsx-DAPs_vs_DEGs_comparision-elements
Genes (990): ABCC12 ABCC4 ABCC5 ABHD14B ABI3BP ACADL ACTN1 ACTN2 ACTR3B ADAD2 ADAM11 ADAMTS1 ADCY1 ADCYAP1 ADCYAP1R1 ADD2 ADGRG1 ADH1A ADH1B ADIRF ADM AEBP1 AGK AHNAK AK1 AKAP5 ALAD ALDH1L1 ALDH1L2 ALPL AMD1 AMPD2 ANGPTL4 ANKIB1 ANKRD24 ANKRD39 ANKRD45 ANKS1B ANLN ANO6 ANP32B ANTXR1 ANXA1 ANXA2 ANXA4 ANXA5 AP3B2 AP3M2 APBB1IP APCS APLNR APOBR APOE APOO AQP4 ARC ARFGEF2 ARHGAP17 ARHGAP20 ARHGAP26 ARHGAP30 ARHGEF10 ARHGEF9 ARL14EP ARL6IP4 ARPP19 ARPP21 ARX ASAP1 ASNS ATCAY ATP2A2 ATP2B2 ATP6V0A1 ATP8A2 ATXN2L AZGP1 B4GALT1 BAG3 BAIAP2 BAZ2A BBOX1 BDH2 BDNF BEX4 BLVRB BRAF BRD10 BSN BTBD9 C1QA C1QB C1QC C1QTNF4 C1QTNF5 C1S C1orf162 C2CD4C C4A C4B C5AR1 CA10 CA12 CA3 CA4 CA8 CACHD1 CACNG3 CACNG8 CADM2 CADM3 CALB1 CALD1 CAMK4 CAMKK1 CAMKK2 CAP2 CAPG CAPN2 CAPS CARTPT CASP4 CASP7 CBFB CBLN4 CBS CCDC102A CCDC184 CCDC85B CCDC9B CCKBR CD109 CD14 CD163 CD180 CD200 CD34 CD37 CD3D CD44 CD74 CD86 CDC14A CDH10 CDH20 CDH8 CDK2 CDK5R2 CDY2B CEBPD CELF5 CEND1 CEP63 CFDP1 CFH CFHR1 CFLAR CGGBP1 CGREF1 CHCHD6 CHGA CHGB CHML CHST3 CHST6 CIRBP CITED1 CLCA4 CLDN10 CLEC4E CLEC7A CLIC1 CLMN CLU CNN2 CNN3 CNTN1 COA7 COL11A1 COL1A1 COL1A2 COL23A1 COL25A1 COL26A1 COLEC12 COMT CORO1A CORO6 CORT COTL1 COX7A2L COXFA4 CP CPLX1 CPNE3 CPNE5 CPNE9 CPZ CRABP1 CRACDL CRH CRYL1 CRYM CSF1R CSF3R CSK CSRP1 CSTA CTHRC1 CTSS CTSZ CXCL1 CXCL14 CXCR4 CYBB CYCS CYP4F11 CYP51A1 CYRIA CYTL1 DAB2 DAP3 DAW1 DBI DCN DDAH2 DDIT4 DDIT4L DDX25 DDX3Y DEK DGKB DGKG DGKH DHRS11 DLAT DLD DLG4 DLGAP1 DLGAP2 DLL1 DNAJB6 DNAJC12 DNAJC5 DOC2B DOCK2 DOCK5 DPP6 DPYD DRC4 DSE DSP DTNA DUOX1 DUSP1 DUSP2 DUSP26 DUSP4 DUSP6 EBI3 EFHD1 EFNA3 EGR1 EGR4 ELK1 ELMOD1 EMILIN1 EMP1 EMP3 EMX2 ENC1 ENSA ENTPD2 EPB41L3 EPCIP EPS8L2 ERBIN ERLIN2 EZR FABP5 FABP7 FAH FAM107A FAM114A1 FAM162A FAM162B FAM163A FAM181B FAM199X FARSA FARSB FBLN1 FBLN7 FBP1 FBXL14 FBXL16 FBXO9 FBXW7 FCGBP FCGR2A FERMT3 FGF1 FGF12 FGFRL1 FGL2 FHL1 FKBP5 FKRP FLNB FLNC FLT1 FNDC5 FOXD1 FOXD2 FOXN3 FOXO1 FOXRED1 FREM3 FRMPD2 FRZB FTL FXYD5 G3BP1 GABBR1 GABRA1 GABRD GABRG2 GAD1 GAD2 GAP43 GAS1 GAS7 GCLM GDF10 GEM GFAP GFRA2 GID4 GJA1 GJB6 GK GLS2 GLT1D1 GMPR GNA13 GNA15 GNB5 GNG12 GNG13 GNG3 GPAA1 GPC5 GPCPD1 GPNMB GPR158 GPR26 GPRC5B GPSM3 GRIA2 GRIA3 GRIA4 GRIK1 GRM2 GSN GSTA4 GSTP1 GSTT1 GYG2 H1-3 H2AC6 H2BC21 H2BC5 HAPLN1 HBP1 HCN1 HDGF HEBP2 HECW2 HEPACAM HGF HIGD1B HLA-DMA HLA-DMB HLA-DRA HLA-DRB1 HMGCS1 HMGN2 HMGN5 HNMT HNRNPF HOMER1 HPCA HSD11B2 HSD17B12 HSPB1 HSPB2 HSPB3 HSPB6 HSPB8 HTR2A HTRA1 HVCN1 ICA1 ICAM1 ICAM2 ID1 IDH1 IFI30 IGFBP5 IGLON5 IGSF9B IL10RA IL13RA1 IL17RB IL1R2 INS-IGF2 IP6K3 IQCK IQGAP1 IQGAP2 IQSEC3 IRF7 IRGQ ISG20 ISYNA1 ITFG1 ITGA3 ITGA6 ITGA7 ITGAL ITGAX ITGB1 ITGB2 ITGB5 ITGB8 ITIH4 ITPKA ITPKB ITPR2 ITPRID2 KALRN KCNB1 KCNB2 KCNH1 KCNIP4 KCNJ4 KCNS2 KDM5D KIAA0513 KIAA1549L KIF13B KLF15 KLF2 KLF4 KLHL3 KLHL6 KLK7 KLKB1 KTN1 LAMA1 LAMP2 LAT2 LATS2 LCP1 LGALS3 LIAT1 LIMA1 LINGO1 LMNA LMO4 LPIN1 LRATD1 LRP4 LRPPRC LRRC4B LRRC73 LRRC75A LRRTM3 LRRTM4 LRTM2 LSP1 LTA4H LTF LUC7L3 LYVE1 LZIC LZTS1 MACROD2 MAFF MAGED1 MAL2 MAOB MAP3K10 MAP4 MAPKAPK2 MAPT MARK1 MATN2 MCHR1 MCHR2 MCPH1 MCTP1 MDH2 MDK ME3 MET MFAP4 MGARP MGP MGST1 MICALL2 MID1IP1 MIMS1 MITD1 MLC1 MLIP MOBP MPZ MRPL2 MS4A6A MSN MSR1 MT-CO1 MT-ND2 MT-ND4 MT-ND5 MT1F MT1G MT1X MT2A MTTP MTX3 MYH7B MYOT NAT16 NBL1 NCALD NCF2 NDP NDRG4 NDUFA10 NDUFA12 NDUFA13 NDUFA2 NDUFA3 NDUFA5 NDUFA6 NDUFA7 NDUFA8 NDUFA9 NDUFAF4 NDUFB10 NDUFB11 NDUFB2 NDUFB3 NDUFB4 NDUFB5 NDUFB6 NDUFB7 NDUFB8 NDUFB9 NDUFC1 NDUFC2 NDUFS1 NDUFS2 NDUFS3 NDUFS4 NDUFS6 NDUFS7 NDUFS8 NDUFV1 NECAB1 NECAP2 NEFL NEK6 NEK7 NELL1 NES NEURL1 NEUROD6 NFATC2 NFS1 NGEF NHLH2 NIPBL NIPSNAP1 NLGN4Y NMNAT2 NMS NOG NPC2 NPTX2 NQO1 NRIP2 NRN1 NRSN1 NRXN3 NT5DC3 NTN1 NTN3 NUDT14 NUPR1 NWD1 NWD2 ODAD3 OGDHL OGN OLFM1 OLFM2 OLFM3 OLFML3 OPCML OR1M1 OR7A5 PACSIN1 PADI2 PAFAH1B3 PAK1 PALLD PARM1 PARVA PARVG PBLD PBXIP1 PCDH8 PCNP PCP4 PCSK1 PCYOX1L PDE4A PDHA1 PDHX PDK3 PDLIM1 PDLIM4 PDLIM5 PDS5A PDS5B PDYN PDZD2 PELI2 PFN2 PGAM2 PGLS PGM2L1 PGM3 PHACTR1 PHB1 PHF11 PHF19 PHF24 PHGDH PHYHD1 PI16 PIANP PIEZO2 PIK3AP1 PKD2L1 PLCB1 PLCD1 PLCD3 PLCL2 PLEC PLEKHA7 PLEKHH2 PLIN3 PLIN4 PLK2 PLP2 PLSCR4 PLTP PLXDC2 PLXNA1 PLXNA4 PLXNB1 PNISR PNKD PNOC PNRC1 PPARA PPBP PPEF1 PPIL4 PPP1R14C PRAM1 PRDX1 PRDX6 PRELP PRKAB2 PRKACB PRKCD PRKCE PRKD3 PRKG1 PRKX PRMT2 PRMT8 PRPF38B PRPH PRR16 PRRT2 PRRT3 PSAT1 PSD2 PSMB9 PTBP1 PTER PTK2B PTMA PTN PTP4A1 PTPN3 PTPN5 PTPRC PTPRN PTPRR PTRHD1 PTTG1IP QKI R3HDM1 R3HDM2 RAB29 RAB2A RAB36 RAB3A RAB3C RAE1 RARRES2 RASA2 RASAL2 RASGRF1 RASL10A RASL12 RBFOX1 RBM3 RBM47 RCBTB2 RELA RELL1 RENBP RFC3 RFTN2 RGCC RGS1 RGS4 RGS7 RHEBL1 RHOQ RIMS1 RMI2 RNASE6 RND2 RNF14 ROBO2 RPE RPH3A RPP25 RPS27L RPS4Y1 RPS6KA2 RPS6KA5 RSU1 RTF1 RTN4 RTN4RL2 RUNX3 S100A1 S100A10 S100A11 S100A12 S100A2 S100A4 S100A6 S100A8 S100A9 S100B SAMD14 SAMD4A SASH1 SASH3 SATB2 SCAI SCG3 SCIN SCN1B SCN3B SCUBE3 SDC2 SDC4 SDHB SDHC SEC14L2 SELENOH SERPINA3 SERPINA5 SESN1 SEZ6L2 SFRP1 SFRP2 SFXN1 SGTB SH2D5 SH3BGR SH3PXD2B SHANK2 SHD SHISA6 SHMT1 SIDT1 SLC13A4 SLC16A14 SLC16A3 SLC22A6 SLC25A12 SLC25A14 SLC25A22 SLC25A27 SLC25A46 SLC25A5 SLC2A3 SLC30A3 SLC30A4 SLC32A1 SLC38A2 SLC38A3 SLC39A10 SLC39A12 SLC43A2 SLC43A3 SLC4A10 SLC4A7 SLC4A8 SLC5A3 SLC67A1 SLC6A20 SLC6A7 SLC7A11 SLC7A2 SLC7A7 SLC7A8 SLC8A1 SLCO4A1 SLIT2 SLIT3 SLITRK2 SLN SMAD4 SMC1A SMC3 SMOC1 SNAP23 SNAP25 SNCB SNX32 SOCS4 SOD3 SORCS3 SPATA13 SPEF1 SPOCK2 SPOCK3 SPON1 SPOUT1 SPP1 SPRED3 SPTLC3 SPTSSB SQSTM1 SRR SST SSTR1 ST6GAL2 STAB1 STAT4 STEAP3 STK33 STMN1 STMN3 STS STX1A STX1B STXBP1 STXBP5L STYK1 SUSD4 SV2B SVOP SYN2 SYNGAP1 SYNGR1 SYNM SYNPO SYT1 SYT12 SYTL4 TAB2 TAC1 TAGLN3 TAMALIN TARBP1 TARP TASP1 TBX18 TCEAL9 TCERG1L TCP11L1 TEAD1 TEAD2 TERF2IP TGFBI TGIF1 THY1 TIMM13 TIMM50 TIMP1 TIMP2 TJP2 TLN2 TLR2 TMEM126A TMEM132D TMEM163 TMEM169 TMEM17 TMEM232 TMEM38A TMEM47 TMEM65 TMPRSS3 TMPRSS5 TMSB4Y TMT1A TMT1B TMX1 TMX4 TNFAIP6 TNFRSF10B TNFRSF10D TNFRSF11B TNS1 TNS3 TPH2 TPPP3 TPTE2 TRIM22 TRIM36 TRIM37 TRIM47 TRIM9 TRIP10 TSPAN7 TSPO TTC19 TTPAL TTYH3 TUBB2A TUBB3 TUSC3 TYROBP TYRP1 UQCRB UQCRFS1 UQCRQ UTRN VAMP1 VAMP2 VASP VAT1 VCAN VDAC1 VGF VIM VIP VSIG4 VWA5A VWC2 WASF1 WBP2 WFS1 WLS WSB2 YBX1 YBX3 YES1 YJEFN3 YPEL5 ZBTB20 ZFP36L1 ZNF621 ZWILCH

Column: media-1.xlsx-Comparision_of_DAPs_RRA_vs_EV-RRA-high; media-1.xlsx-Comparision_of_DAPs_RRA_vs_EV-RRA-DAPs-high
Genes (329): ABCC4 ABHD14B ABI3BP ACADL ADAMTS1 ADCYAP1R1 ADGRG1 ADIRF AHNAK AK1 ALAD ALDH1L1 ALDH1L2 AMD1 AMPD2 ANKRD45 ANO6 ANP32B ANXA1 ANXA2 ANXA4 ANXA5 APBB1IP APCS APLNR APOBR APOE AQP4 ARHGAP17 ARHGEF10 ARL6IP4 BAG3 BBOX1 BDH2 BLVRB BRD10 C1QA C1QB C1QC C1QTNF5 C1S C4A C4B CA3 CA8 CACHD1 CAPG CAPN2 CAPS CBFB CCDC85B CD109 CD180 CD34 CD44 CDH20 CEP63 CFDP1 CGGBP1 CHGA CHST6 CLDN10 CLIC1 CLU CNN3 COL11A1 COL1A1 COL1A2 COL23A1 COL25A1 COMT COTL1 CPNE3 CRABP1 CRYL1 CSK CSRP1 CTHRC1 CTSS CTSZ CXCL14 CYBB CYP4F11 DAB2 DBI DDAH2 DEK DGKG DNAJC12 DOCK2 DPYD DRC4 DTNA DUSP26 ELK1 EMILIN1 ENTPD2 EPS8L2 ERBIN ERLIN2 EZR FABP5 FABP7 FAH FAM107A FAM114A1 FAM199X FBLN1 FBP1 FCGBP FERMT3 FGF1 FGL2 FHL1 FKRP FLNB FLNC FLT1 FRZB FTL GCLM GDF10 GFAP GID4 GJA1 GMPR GNG12 GPC5 GPNMB GPRC5B GSN GSTP1 GYG2 HDGF HEBP2 HEPACAM HGF HLA-DRA HLA-DRB1 HMGN2 HMGN5 HNMT HNRNPF HSPB1 HSPB2 HSPB6 HSPB8 HTRA1 HVCN1 ICAM1 IDH1 IFI30 IGFBP5 IQGAP1 IQGAP2 ISYNA1 ITGA3 ITGA6 ITGA7 ITGAL ITGAX ITGB1 ITGB2 ITIH4 ITPKB ITPR2 ITPRID2 KIF13B LAMA1 LCP1 LGALS3 LIMA1 LMNA LPIN1 LSP1 LTA4H LTF LUC7L3 LZIC MAOB MAP4 MAPT MATN2 MDK MICALL2 MID1IP1 MITD1 MLC1 MPZ MSN MSR1 MTTP MYH7B NDP NECAP2 NEK6 NEK7 NES NOG NPC2 NQO1 NRIP2 NTN1 NTN3 OLFML3 OR1M1 PADI2 PAFAH1B3 PALLD PARVA PARVG PBLD PBXIP1 PCNP PDLIM4 PDLIM5 PDS5A PDS5B PDYN PGAM2 PGLS PGM3 PHGDH PHYHD1 PI16 PLCD1 PLCD3 PLEC PLEKHA7 PLIN3 PLIN4 PLP2 PLSCR4 PLTP PLXDC2 PLXNB1 PPBP PRAM1 PRDX1 PRDX6 PRKAB2 PRKG1 PRPF38B PRPH PSAT1 PSD2 PSMB9 PTBP1 PTER PTMA PTN PTRHD1 QKI RAB29 RARRES2 RCBTB2 RELL1 RENBP RGCC RND2 RNF14 RPE RPS6KA2 RPS6KA5 RSU1 S100A1 S100A10 S100A11 S100A2 S100A4 S100A6 S100B SAMD4A SASH3 SCIN SCUBE3 SDC2 SDC4 SEC14L2 SESN1 SFRP1 SH3BGR SH3PXD2B SHMT1 SLC38A2 SLC38A3 SLC39A12 SLC43A3 SLC5A3 SLC7A11 SLC7A2 SLIT2 SLIT3 SMAD4 SMC1A SMC3 SMOC1 SOD3 SPOCK2 SPOCK3 SPON1 SPP1 SQSTM1 SRR STAB1 STEAP3 STK33 SYNM SYTL4 TGFBI TIMP2 TJP2 TMEM47 TMT1B TNS3 TPPP3 TRIP10 TSPO UTRN VASP VAT1 VCAN VIM VSIG4 VWA5A WFS1 WLS YBX1 YPEL5
